Source: Rummagene, which extracts columns of genes from supplementary tables. Genes are given as human symbols even where the study used another organism, and not in the table's order.

Genes (20): ABRAXAS1, BABAM1, BRCC3, CDK11B, CYBA, EFNA5, FAAP100, FAAP20, FAAP24, FANCA, FANCB, FANCC, FANCE, FANCF, FANCG, FANCL, FANCM, LY6G6D, UIMC1, ZRSR2
Column: 41467_2025_Article_63349.nxml-Table_1-Gene

Genes (154): AARS2, ABCC2, ADSL, AFG3L2, AIFM1, ANPEP, ANTXRL, ANXA9, AP2M1, ARF1, ARL2, ATIC, ATP2A2, ATP5PD, ATP6V0B, B3GAT3, BABAM1, BARD1, CENATAC, CFAP298, CHMP6, CHTF18, CLDN8, CLPB, CLPP, CLUH, COA7, COPS4, COQ5, CTC1, CTSL, CTU2, DCLRE1B, DDX28, DNLZ, DOLK, DSCC1, EIF1, ELOB, ELP2, EMC3, EMC7, FAAP20, FAAP24, FAM50A, FANCB, FANCD2, FANCL, FANCM, FARS2, FEN1, FGFR1, FXN, GFM2, GMNN, GOLGA6L4, GRSF1, HELLS, HELQ, HSP90B1, IPO11, KANSL1, KATNB1, LIN52, MAB21L2, MAD2L2, MCM4, METTL17, MIS18A, MPV17L2, MRE11, MRPL10, MRPL11, MRPL14, MRPL49, MRPL51, MRPL57, MRPS2, MTG2, MTRFR, MVK, NAA20, NDUFAB1, NDUFAF1, NDUFS1, NKAPD1, NMT1, NOL9, NSMCE4A, OCIAD1, ORC3, OSGIN1, PCBP1, PDS5A, POLR1F, POM121, POMZP3, POU5F1B, PPAT, PPIP5K2, PSMG2, RAD50, RBM17, RBM5, RCC1L, RHOA, RIF1, RPL31, RPP14, RPRD1B, RPUSD3, SAP25, SARS2, SBDS, SCARF1, SCO2, SDR39U1, SEC61B, SEC63, SEPHS2, SF3B1, SLC17A3, SLC25A28, SMARCA5, SMG7, SOD1, SPCS2, SRSF11, SUMO2, SUPV3L1, TBCA, TBCE, TBX3, TEX10, TIMCC, TIMM23, TIMM29, TMED2, TMEM208, TP53TG3D, TRAIP, TRMT61A, TTLL7, UBR4, UQCRQ, USP17L22, VPS25, WBP11, WBP4, WDR13, WDR46, WDR82, ZCRB1, ZNF253
Column: 41467_2025_63349_MOESM4_ESM.xlsx-SD1_-_day_6_WT_vs_EXO1_KO-id

Genes (10): ABRAXAS1, BRCC3, CDK11B, CYBA, EFNA5, FAAP24, FANCG, LY6G6D, RMI2, ZRSR2
Column: 41467_2025_63349_MOESM9_ESM.xlsx-SD6_-_sgRNA_target_seq-Gene_name

Paper: PMC12475092
